Source: Rummagene, which extracts columns of genes from supplementary tables. Genes are given as human symbols even where the study used another organism, and not in the table's order.

Genes (12): BCL2L11 CASP3 FHIT MET HECW2 IFRD1 ZSCAN22 CREB3L2 BCR CPAMD8 MYB NBPF20
Column: pone.0026054.s010.xls-Sheet1-Name_Nearby_gene_of_interest
Caption: 2 negative controls quantitative PCR (Figure 3, panels A & B; primers listed in **Table S3**)  List of primers used. (Excel spreadsheet).(XLS)  Click here for additional data file

Paper: PMC3210745
